Source: Rummagene, which extracts columns of genes from supplementary tables. Genes are given as human symbols even where the study used another organism, and not in the table's order.

Genes (16): EGFR, BRAF, BRCA1, KRAS, KIT, MET, RET, FGFR3, ERBB2, ERBB3, BRCA2, PIK3CA, NF1, ARID1A, MSH2, NRAS
Column: CAM4-12-4042.nxml--Gene
Caption: In our cohort, we identified **3**  Cases with variants for which targeted therapy or clinical trial availableEGFRKRASERBB2BRAFEML4‐ALKPIK3CANF1ARID1AFGFR3BRCA2BRCA1ERBB3KITRETMETMSH2NRAS

Genes (100): MAP2K1, ATRX, NRAS, ERBB3, MDM2, FBXW7, STK11, CDK12, PTEN, SETD2, RAD51B, BAP1, RICTOR, NBN, MAX, RB1, AKT2, PIK3CA, TSC1, CCND3, CCND1, IGF1R, PDGFRA, ARID1A, PIK3R1, SMARCB1, RAD51C, PMS2, FGFR2, CCND2, MET, ATR, FOXL2, AXL, PTCH1, FLT3, FANCD2, NTRK1, NF2, EGFR, FGF3, AKT1, CBL, RAD50, BRAF, MYCL, CCNE1, TP53, MYC, RNF43, MYCN, PALB2, NOTCH2, GNA11, FGFR4, BRCA1, FGF19, RAD51D, MSH6, HRAS, CREBBP, SMARCA4, CDK6, RET, FANCI, NFE2L2, FGFR3, ATM, DDR2, MDM4, SMAD4, POLE, NTRK3, NOTCH3, PPP2R1A, MRE11, FANCA, KRAS, TERT, MSH2, KDR, AR, ERBB2, SMO, BRCA2, CHEK2, RAD51, MLH1, CDK4, KIT, NF1, SLX4, TSC2, PIK3CB, CTNNB1, NOTCH1, FGFR1, CDKN2B, RHOA, CDKN2A
Column: CAM4-12-4042-s001.xlsx-Sheet1-Genes
Caption: (indels), 126 copy number variants (CNVs), and 5 fusions (Figure 4B, Figure 5, Table **S1**)  Table S1  Click here for additional data file

Paper: PMC9972011
